Paper: PMC4694126
Source: Rummagene, which extracts columns of genes from supplementary tables. Genes are given as human symbols even where the study used another organism, and not in the table's order.

Column: MGG3-3-558.nxml--A
Caption: as subpopulation of Puerto Ricans from Puerto Rico. Complete results are included in Table S**2**  Selected genotyping results. (A) Comparisons relative to NAFLD cases. (B) comparisons relative to sample Bronx populationGeneCHUKENPP1ERLIN1PNPLA3SAMM50ABCC2
Genes (6): ABCC2, CHUK, ENPP1, ERLIN1, PNPLA3, SAMM50

Column: MGG3-3-558-s001.docx-1-Gene
Caption: Table S1. PNPLA3 primers. Table S2. Full sequenom results (Target SNPs)  Click here for additional data file
Genes (51): ABCC2, ADIPOQ, ADIPOR2, AGTR1, APOC3, CD14, CHUK, CLOCK, COL13A1, CPN1, CRACR2A, CYP2E1, DDX60L, EHBP1L1, ENPP1, ERLIN1, FDFT1, GCKR, GCLC, HERPUD2, HSD17B13, IFNL3, IL6, LCP1, LEPR, LPIN1, LYPLAL1, MTTP, NCAN, NNMT, NR1I2, PARVB, PDGFA, PEMT, PLPPR4, PNPLA3, PPARA, PPARGC1A, PPP1R3B, PZP, SAMM50, SLC27A5, SLC2A1, SLC38A8, SOD2, STAT3, TCF7L2, TLR4, TRIB1, UCP3, ZP4
